Gene lists read by software from the paper's tables and supplementary files (Rummagene). Names were converted to human gene symbols, whatever the organism studied; row order is not kept.

Genes (50): APOC1 APOE ASAH1 ATP6V0C BTG2 CAMP CCL2 CCL3 CCL4 CCL4L2 CD24 CD63 COXFA4L3 CST7 CSTB CTSB CTSD CTSL FABP5 FCGR3B FOS GCA HLA-DPA1 HLA-DRB1 IFI30 IL1RN LCN2 LGALS3 LTF LYZ MMP8 MMP9 MNDA NBN NFKBIA OLFM4 OTOA PDE4B PGLYRP1 PI3 PLAU PLIN2 PLPP3 RETN RGS2 S100A10 S100A12 S100A8 SPP1 TNFAIP6
Column: 41467_2021_26500_MOESM8_ESM.xlsx-Figure_3-Figure_3e

Genes (34): AXL CCL13 CCL18 CCL2 CCL22 CCL3 CCL4 CCL7 CD163 CHI3L1 CXCL10 CXCL2 CXCL9 F13A1 FOLR2 GPNMB HLA-A HLA-B HLA-DMB HLA-DPB1 HLA-DQA1 HLA-DQB1 HLA-DRA HLA-DRB1 IL10 IL1B IL6 MERTK MRC1 MSR1 PLD4 SOCS3 STAB1 TNF
Column: 41467_2021_26500_MOESM8_ESM.xlsx-Figure_3-Figure_3f

Genes (689): ABCA1 ABCG1 ABHD14B ABHD2 ABHD5 ABL2 ACO1 ACOT2 ACOX1 ACP5 ACSL1 ACSL3 ACYP2 ADAM9 ADAMTSL4 ADCY3 ADGRE2 ADISSP ADM ADTRP AGPAT2 AHNAK AHSA1 AIM2 AKIRIN2 AKNA ALAS1 ALCAM ALDH1A1 ALDH1A2 ALDH2 ALOX5 ALOX5AP ALPK3 ALPL ANKMY2 ANTXR2 ANXA1 ANXA2 ANXA3 ANXA4 ANXA5 AOC3 APAF1 APOBR APOC1 APOL1 APOL4 AQP3 AQP9 ARAP3 AREG ARHGAP31 ARHGDIB ARL4A ARMCX3 ASAH1 ATF5 ATIC ATOSA ATP5F1A AUP1 AVPI1 AXL B9D2 BAG6 BASP1 BBS9 BBX BCAP31 BCL3 BCL6 BEST1 BHLHE41 BIRC3 BKGD BMP2K BST2 BTG2 C1QA C1QB C1QC C2CD5 CACNB3 CALHM2 CALM2 CALR CALU CAMP CAPN2 CARD16 CASP5 CAT CC2D2A CCDC88A CCL18 CCL20 CCL23 CCL3 CCL3L1 CCL4 CCL4L2 CCL8 CCT7 CD14 CD151 CD163 CD180 CD274 CD300E CD300LF CD37 CD44 CD48 CD52 CD55 CD68 CD74 CD83 CD86 CD9 CDC42EP2 CDC42EP3 CDCP1 CDKN1A CEACAM1 CEACAM3 CEMIP CENPK CEP131 CES1 CFD CHI3L1 CHLSN CHMP1B CHST2 CITED2 CKB CKLF CLEC12A CLEC2B CLIC2 CLIC3 CLIC4 CLK4 CLTB CLUH CMTM2 CNRIP1 COPS5 CORO1C CORO2A CPSF2 CPVL CR1 CREB5 CREBBP CRYBG3 CSF2RB CSRNP1 CST3 CTSB CTSC CTSD CTSZ CXCL1 CXCL10 CXCL16 CXCL2 CXCL8 CXXC5 CYP27A1 CYSLTR1 CYSTM1 CYTH4 DAB2 DCAF8 DEF6 DEFB1 DENND4C DERL1 DGKD DGKH DIMT1 DMXL2 DNAJB1 DNAJB11 DNAJB4 DNAJC10 DNAJC9 DNMBP DOCK5 DOK2 DPP7 DRAM1 DST DUSP1 ECE1 EEF1B2 EEF2 EGR1 EGR2 EHD1 EIF2AK4 EIF2B4 EIF3A EIF4A1 EIF5 EIF5B ELOB ELP5 ENG EPB41L2 EPB41L4A ERAL1 EREG ERRFI1 EVL EXOSC4 F11R FABP4 FABP5 FAHD1 FAM162A FBP1 FBXO45 FCGR1A FCGR2A FCGR3B FCGRT FCN1 FERMT3 FES FKBP2 FLNA FLNB FN1 FOLR3 FOS FOSB FRMD4A FYB1 G0S2 GAA GADD45B GAK GATAD2A GBP1 GBP3 GCA GCHFR GET1 GHDC GIGYF1 GIMAP4 GIPC1 GLDN GLRX GOLGA2 GPD1 GPI GPNMB GPSM3 GRN GSN GSTM1 GSTP1 GYPC HACD4 HAMP HBP1 HCAR2 HCAR3 HCK HDGF HDLBP HIPK2 HK3 HLA-A HLA-B HLA-DMA HLA-DPA1 HLA-DPB1 HLA-DQA1 HLA-DQA2 HLA-DQB1 HLA-DRA HLA-DRB1 HLA-DRB5 HLA-G HM13 HNMT HPGD HSD17B14 HSP90AA1 HSP90B1 HSPA1A HSPA1B HSPA5 HSPA6 HSPB1 HSPD1 ICA1 IER2 IER3 IER5 IFI6 IFITM2 IFITM3 IGFBP7 IL1A IL1B IL1RN IL7R INHBA IP6K2 IRAK2 IRF8 ISOC2 ITGAE ITGAM ITGAX ITIH5 JAK3 JAML JUNB KCNE1 KCNE3 KCNJ2 KDM2B KIAA0825 KRR1 LAPTM5 LAT2 LCN2 LCP2 LDHA LDHB LDLRAD4 LGALS2 LGALS3BP LILRB1 LIMA1 LMNB1 LNPEP LPIN1 LPL LRG1 LRP1 LRP10 LRPAP1 LRRC8A LRRK2 LSAMP LSM5 LSS LTA4H LTB LY6E LY86 LY96 LYZ MAN2B2 MAP2K1 MARCKS MARCO MBOAT7 MCAT MCEMP1 MCOLN1 MDH1 MED29 MFSD6 MGST1 MGST3 MIDN MILR1 MINK1 MITF MKNK2 MLKL MLPH MME MMP2 MMP8 MNDA MORF4L2 MPC2 MPV17L2 MR1 MRC1 MS4A7 MSN MSR1 MTAP MTDH MTMR11 MVP MXD1 MXI1 MYH9 MYO1C MYO6 MZF1 NAA38 NAIP NAPRT NBPF1 NCAPH2 NCF4 NCKAP1L NDRG3 NDUFAF3 NDUFB2 NDUFB6 NDUFS1 NECTIN2 NET1 NFIX NFKBIA NFKBID NFKBIZ NIBAN1 NMB NME2 NOLC1 NR1H3 NR4A2 NRG1 NRP1 NSD1 NUCLEOLIN NUDC NUPR1 OAZ1 OSCP1 OSM OTOA OTUD7B P2RY13 P4HA1 PARP1 PCM1 PCOLCE2 PCYOX1 PDE4DIP PDIA4 PDIA6 PDLIM1 PDZD7 PEBP1 PECAM1 PELI1 PEPD PEX11A PFKFB3 PHF20 PHF21A PHTF1 PI3 PID1 PIK3AP1 PIK3CD PISD PKM PLAAT3 PLAU PLBD1 PLCG2 PLD3 PLEC PLEK PLEKHO1 PLIN2 PLK3 PLPP3 PLXDC2 PLXNB2 PNPLA6 POLR1F POLR2E PPARG PPBP PPIA PPIC PPIF PPP1R15A PPP2R1B PPT1 PRAM1 PREX1 PRKDC PROK2 PSAP PSMC2 PSTPIP2 PTGS2 PTMA PTP4A3 PTPN22 PTRH1 PTX3 PYCARD PYURF QSOX1 RAB24 RAC2 RAD21 RAP2B RARS1 RBKS RBL2 RBP4 RBP7 RBX1 RELB RESF1 RETN REXO2 RFK RFTN1 RGPD2 RGS2 RIPOR2 RMDN3 RNF166 RNF213 RNPC3 RSBN1L RSPH3 S100A12 S100A13 S100A8 S100A9 S100PBP SAE1 SAMD4A SAMHD1 SAMSN1 SASH1 SAT1 SBNO2 SCCPDH SCD SCIMP SCP2 SCPEP1 SDAD1 SDF2L1 SEC11C SECTM1 SEL1L SELENOP SELENOS SELL SELPLG SEMA4A SEPTIN11 SERPINA1 SERPINB2 SERPING1 SET SFPQ SHISA5 SIDT2 SIRPA SIVA1 SKAP2 SLAMF1 SLC15A3 SLC16A10 SLC19A3 SLC25A19 SLC2A3 SLC38A2 SLC43A3 SLC6A6 SLC7A8 SLCO2B1 SLMAP SMARCA2 SMIM15 SNAI1 SNAPC1 SNCA SND1 SNRNP25 SNRPB SNU13 SOCS3 SORBS3 SORL1 SPARC SPN SPTY2D1 SSR3 ST6GALNAC4 STAB1 STAC STXBP2 SUMF2 SUMO1 TAGLN TBC1D10B TBXAS1 TCEAL3 TECPR2 TENT5A TFPI TFPT TFRC TGFBI TGM2 THAP7 THBD THBS1 TICAM1 TIFA TIMCC TIMM50 TIMP2 TM6SF1 TMCC3 TMEM109 TMEM14A TMEM14C TMEM185A TMEM219 TMEM91 TMSB4X TMX3 TNF TNFAIP2 TNFAIP3 TNFAIP6 TNFSF13 TNFSF14 TNIP1 TNRC6A TNS1 TNS3 TOB1 TOP1 TPRG1L TRAF1 TRAF3IP3 TRAK1 TREM1 TREM2 TRIM22 TRIM44 TRIM69 TRIM8 TRIP4 TRPV2 TSPO TTC3 TUT7 TXNDC11 TXNIP UBASH3B UBB UBTF UIMC1 URGCP USP4 VAMP8 VASP VCAN VEGFA VIRMA VMO1 VNN1 VOPP1 VPS37B VSIG4 WDR24 WIPI1 WSB1 WWP2 YTHDC1 ZDHHC18 ZFP36 ZFPL1 ZNF185 ZNF418 ZNF91 ZNHIT2 ZSCAN5A
Column: 41467_2021_26500_MOESM6_ESM.xlsx-Supplementary_data_4-Supplementary_Data_4_Genes_with_higher_expression_in_bacteria-associated_host_cells_for_each_enriched_cell_subset
Caption: of other inflammatory cells, as well as chelation of Zn2+ necessary for bacterial enzymatic activity2**4**  Supplementary data 4

Paper: PMC8556379
